Source: Rummagene, which extracts columns of genes from supplementary tables. Genes are given as human symbols even where the study used another organism, and not in the table's order.

Genes (11): KCNK10, KLF1, MAP6D1, NSMCE4A, SAMSN1, SIGLEC7, SLC6A15, SPATS2L, TEX19, TICAM2, TMOD1
Column: 41540_2019_90_MOESM4_ESM.xlsx-BRCA_GeneSets-Unnamed_963
Caption: of the data, the clusters of co-expression (subsequently referred to as modules, Supplemental Table **2**)  Supplemental Table 2

Genes (12): KCNMB2, KLF7, MAPKBP1, NSUN3, PTGES3, SASH3, SIGLEC8, SLC6A16, SPECC1, TEX30, TMPRSS2, TRIP10
Column: 41540_2019_90_MOESM4_ESM.xlsx-BRCA_GeneSets-Unnamed_964
Caption: of the data, the clusters of co-expression (subsequently referred to as modules, Supplemental Table **2**)  Supplemental Table 2

Genes (13): KCNMB3, KLF15, MAPT, NSUN4, PTGR2, SAT1, SIGLEC9, SLC7A3, SPHK1, TFAM, TIMP3, TMPRSS3, TRIR
Column: 41540_2019_90_MOESM4_ESM.xlsx-BRCA_GeneSets-Unnamed_965
Caption: of the data, the clusters of co-expression (subsequently referred to as modules, Supplemental Table **2**)  Supplemental Table 2

Genes (11): KCNMB4, NUCB2, PTP4A1, SCAMP2, SIGLEC10, SLC9A2, SPINK1, TFAP2C, TK2, TMPRSS13, TRMT1
Column: 41540_2019_90_MOESM4_ESM.xlsx-BRCA_GeneSets-Unnamed_966
Caption: of the data, the clusters of co-expression (subsequently referred to as modules, Supplemental Table **2**)  Supplemental Table 2

Genes (9): KLHDC8A, NUDCD2, PTPMT1, SLC9A6, SPOCD1, TFF2, TLL1, TMSB15A, TRMT5
Column: 41540_2019_90_MOESM4_ESM.xlsx-BRCA_GeneSets-Unnamed_967
Caption: of the data, the clusters of co-expression (subsequently referred to as modules, Supplemental Table **2**)  Supplemental Table 2

Genes (10): KCNQ2, KLHL1, NUDT6, PTPN11, SIRPG, SLC9A7, SPOCK1, TFRC, TLL2, TRNAU1AP
Column: 41540_2019_90_MOESM4_ESM.xlsx-BRCA_GeneSets-Unnamed_968
Caption: of the data, the clusters of co-expression (subsequently referred to as modules, Supplemental Table **2**)  Supplemental Table 2

Genes (11): KCNQ3, KLHL4, NUDT9, PTRHD1, SIT1, SLC9B2, SPON1, TGIF2, TLN1, TMX4, TRPM2
Column: 41540_2019_90_MOESM4_ESM.xlsx-BRCA_GeneSets-Unnamed_969
Caption: of the data, the clusters of co-expression (subsequently referred to as modules, Supplemental Table **2**)  Supplemental Table 2

Genes (13): KCNS1, KLHL34, MARVELD2, NUP35, PUM2, SCIMP, SLA, SLC12A1, SPON2, TGM1, TLN2, TNFRSF10D, TSEN2
Column: 41540_2019_90_MOESM4_ESM.xlsx-BRCA_GeneSets-Unnamed_970
Caption: of the data, the clusters of co-expression (subsequently referred to as modules, Supplemental Table **2**)  Supplemental Table 2

Genes (13): CEMIP2, KCNU1, KLK1, MAST4, NUP37, PURA, SCML4, SLA2, SLC12A6, SPRED1, TH, TNFRSF11A, TSEN34
Column: 41540_2019_90_MOESM4_ESM.xlsx-BRCA_GeneSets-Unnamed_971
Caption: of the data, the clusters of co-expression (subsequently referred to as modules, Supplemental Table **2**)  Supplemental Table 2

Genes (12): KCNV2, KLK3, MBD6, NUP54, PUS7L, SLAMF1, SLC16A1, SPSB1, THADA, TMEM45A, TNFRSF11B, TSPAN17
Column: 41540_2019_90_MOESM4_ESM.xlsx-BRCA_GeneSets-Unnamed_972
Caption: of the data, the clusters of co-expression (subsequently referred to as modules, Supplemental Table **2**)  Supplemental Table 2

Genes (13): KCTD17, KLK13, MBOAT1, NUP62CL, PWP1, SDC3, SLAMF6, SLC16A2, SRGAP2B, THOC3, TMEM59L, TNFRSF21, TTC23
Column: 41540_2019_90_MOESM4_ESM.xlsx-BRCA_GeneSets-Unnamed_973
Caption: of the data, the clusters of co-expression (subsequently referred to as modules, Supplemental Table **2**)  Supplemental Table 2

Genes (12): KCTD20, KLK14, MCC, NUP107, PWWP2A, SDCBP, SLAMF8, SLC16A10, TIAM1, TMEM117, TNFSF11, TTYH3
Column: 41540_2019_90_MOESM4_ESM.xlsx-BRCA_GeneSets-Unnamed_974
Caption: of the data, the clusters of co-expression (subsequently referred to as modules, Supplemental Table **2**)  Supplemental Table 2

Genes (12): KDM5C, KMT5C, MCCC2, NUP153, PXYLP1, SDS, SLAMF9, SLC18B1, SRPX2, TICRR, TMEM119, TNNC2
Column: 41540_2019_90_MOESM4_ESM.xlsx-BRCA_GeneSets-Unnamed_975
Caption: of the data, the clusters of co-expression (subsequently referred to as modules, Supplemental Table **2**)  Supplemental Table 2

Genes (13): KDM5D, KNG1, MCOLN3, NUP160, PYROXD1, SECTM1, SLC1A3, SLC23A2, SSPN, TIGD3, TMEM130, TNNI2, TWNK
Column: 41540_2019_90_MOESM4_ESM.xlsx-BRCA_GeneSets-Unnamed_976
Caption: of the data, the clusters of co-expression (subsequently referred to as modules, Supplemental Table **2**)  Supplemental Table 2

Genes (9): KDM6B, KREMEN1, MDH1B, SEL1L3, SLC2A5, TIMELESS, TMEM158, TNS4, TXLNA
Column: 41540_2019_90_MOESM4_ESM.xlsx-BRCA_GeneSets-Unnamed_977
Caption: of the data, the clusters of co-expression (subsequently referred to as modules, Supplemental Table **2**)  Supplemental Table 2

Genes (12): KEL, KRT1, MDM2, R3HCC1L, SELL, SLC25A27, SLC2A6, ST3GAL3, TIMM8A, TMEM200A, TPO, TYK2
Column: 41540_2019_90_MOESM4_ESM.xlsx-BRCA_GeneSets-Unnamed_978
Caption: of the data, the clusters of co-expression (subsequently referred to as modules, Supplemental Table **2**)  Supplemental Table 2

Genes (11): DENND2B, KHDRBS2, KRT2, NXPE3, RAB1A, SELPLG, SLC26A7, SLC6A19, TIMM17A, TMEM200B, TYSND1
Column: 41540_2019_90_MOESM4_ESM.xlsx-BRCA_GeneSets-Unnamed_979
Caption: of the data, the clusters of co-expression (subsequently referred to as modules, Supplemental Table **2**)  Supplemental Table 2

Genes (10): KRT3, MEAF6, NXT2, RAB3GAP1, SEMA4D, SLC27A6, SLC7A7, ST6GAL2, TIMM50, TMEM204
Column: 41540_2019_90_MOESM4_ESM.xlsx-BRCA_GeneSets-Unnamed_980
Caption: of the data, the clusters of co-expression (subsequently referred to as modules, Supplemental Table **2**)  Supplemental Table 2

Genes (12): KRT4, LOC102724197, MED12L, OAT, RAB5A, SEMA5B, SLC28A3, SLC8A1, ST6GALNAC5, TIPIN, TNC, U2AF2
Column: 41540_2019_90_MOESM4_ESM.xlsx-BRCA_GeneSets-Unnamed_981
Caption: of the data, the clusters of co-expression (subsequently referred to as modules, Supplemental Table **2**)  Supplemental Table 2

Genes (12): KIAA1614, KRT9, MED13L, OCLN, RAB9A, SLC34A2, SLC8B1, ST6GALNAC6, TJP2, TNFAIP6, TRDMT1, UBA1
Column: 41540_2019_90_MOESM4_ESM.xlsx-BRCA_GeneSets-Unnamed_982
Caption: of the data, the clusters of co-expression (subsequently referred to as modules, Supplemental Table **2**)  Supplemental Table 2

Genes (10): KRT12, MEGF8, OCRL, RAB11A, SLC35F2, SLC9A9, ST8SIA2, TK1, TNFRSF1A, TRIM2
Column: 41540_2019_90_MOESM4_ESM.xlsx-BRCA_GeneSets-Unnamed_983
Caption: of the data, the clusters of co-expression (subsequently referred to as modules, Supplemental Table **2**)  Supplemental Table 2

Genes (13): KIF5A, KRT24, MEGF9, ODF2L, RAB11FIP2, SERPINB9, SLC15A3, SLC35F3, STARD9, TM4SF1, TNFRSF12A, TRIM29, UBE2J2
Column: 41540_2019_90_MOESM4_ESM.xlsx-BRCA_GeneSets-Unnamed_984
Caption: of the data, the clusters of co-expression (subsequently referred to as modules, Supplemental Table **2**)  Supplemental Table 2

Genes (12): KIF17, KRT31, LONRF2, MEIS3, OLA1, RAB18, SLC15A4, SLC35G1, TMCC1, TNFRSF19, TRNP1, UBE4B
Column: 41540_2019_90_MOESM4_ESM.xlsx-BRCA_GeneSets-Unnamed_985
Caption: of the data, the clusters of co-expression (subsequently referred to as modules, Supplemental Table **2**)  Supplemental Table 2

Genes (11): KRT32, OMA1, RAB21, SFMBT2, SLC17A9, SLC36A4, STK38L, TMCC2, TNFSF4, TRPC6, UBIAD1
Column: 41540_2019_90_MOESM4_ESM.xlsx-BRCA_GeneSets-Unnamed_986
Caption: of the data, the clusters of co-expression (subsequently referred to as modules, Supplemental Table **2**)  Supplemental Table 2

Genes (12): KRT33B, LRBA, RAB33B, SGK1, SLC31A2, SLC39A12, SLC49A3, STMN2, TMEM18, TNN, TRPM6, UBL4A
Column: 41540_2019_90_MOESM4_ESM.xlsx-BRCA_GeneSets-Unnamed_987
Caption: of the data, the clusters of co-expression (subsequently referred to as modules, Supplemental Table **2**)  Supplemental Table 2

Genes (14): KIR2DL2, KRT34, LRFN2, OPA1, RAB40AL, SGTB, SLC37A2, SLC41A2, SLC75A1, STON1, TMEM31, TNNT3, TRPM8, UBL5
Column: 41540_2019_90_MOESM4_ESM.xlsx-BRCA_GeneSets-Unnamed_988
Caption: of the data, the clusters of co-expression (subsequently referred to as modules, Supplemental Table **2**)  Supplemental Table 2

Genes (13): KIR2DL3, KRT35, LRG1, MGAT4A, OPA3, SH2B3, SLC43A3, SLC46A2, STX2, TMEM38A, TNS3, TRPV6, UBXN11
Column: 41540_2019_90_MOESM4_ESM.xlsx-BRCA_GeneSets-Unnamed_989
Caption: of the data, the clusters of co-expression (subsequently referred to as modules, Supplemental Table **2**)  Supplemental Table 2

Genes (13): KIR2DL5A, KRT36, LRGUK, MGMT, ORC2, RABL3, SH2D1A, SLC47A1, SLC47A2, TMEM38B, TP53I3, TSPAN6, UCK1
Column: 41540_2019_90_MOESM4_ESM.xlsx-BRCA_GeneSets-Unnamed_990
Caption: of the data, the clusters of co-expression (subsequently referred to as modules, Supplemental Table **2**)  Supplemental Table 2

Genes (14): KIR2DS1, KRT38, LRIG1, MGST2, ORC4, RAD17, SH2D2A, SLC51A, SLCO2B1, STXBP1, TMEM54, TPM1, TSPAN12, UCN2
Column: 41540_2019_90_MOESM4_ESM.xlsx-BRCA_GeneSets-Unnamed_991
Caption: of the data, the clusters of co-expression (subsequently referred to as modules, Supplemental Table **2**)  Supplemental Table 2

Genes (14): KIR2DS3, KRT75, LRP1B, MICAL2, ORMDL1, RAD23B, SH3BGRL3, SLCO5A1, SLPI, SUGCT, TMEM69, TPM2, TTC7A, UNC79
Column: 41540_2019_90_MOESM4_ESM.xlsx-BRCA_GeneSets-Unnamed_992
Caption: of the data, the clusters of co-expression (subsequently referred to as modules, Supplemental Table **2**)  Supplemental Table 2

Genes (14): KIR2DS5, KRT76, LRP2, MICOS10, OSBPL8, RAD50, SH3BP1, SLFN5, SMCO4, SULF1, TMEM132A, TPM4, TTC22, UPF1
Column: 41540_2019_90_MOESM4_ESM.xlsx-BRCA_GeneSets-Unnamed_993
Caption: of the data, the clusters of co-expression (subsequently referred to as modules, Supplemental Table **2**)  Supplemental Table 2

Genes (12): KIR3DL1, KRT77, MIPOL1, OSBPL9, RANBP2, SH3KBP1, SLFN11, SMIM10L2B, SULF2, TMEM177, TPST1, TTLL4
Column: 41540_2019_90_MOESM4_ESM.xlsx-BRCA_GeneSets-Unnamed_994
Caption: of the data, the clusters of co-expression (subsequently referred to as modules, Supplemental Table **2**)  Supplemental Table 2

Genes (13): KIR3DL3, KRT84, LRP10, OSBPL11, RANBP9, SH3TC1, SLFN12, SMIM20, SUSD5, TMEM185B, TPST2, TTYH1, UQCC3
Column: 41540_2019_90_MOESM4_ESM.xlsx-BRCA_GeneSets-Unnamed_995
Caption: of the data, the clusters of co-expression (subsequently referred to as modules, Supplemental Table **2**)  Supplemental Table 2

Genes (12): KIR3DS1, KRT85, LRPAP1, OSGEPL1, RAP1A, SHH, SLFN13, SMO, SUSD6, TRAM2, TUB, UQCR11
Column: 41540_2019_90_MOESM4_ESM.xlsx-BRCA_GeneSets-Unnamed_996
Caption: of the data, the clusters of co-expression (subsequently referred to as modules, Supplemental Table **2**)  Supplemental Table 2

Genes (12): DNAAF11, KRTAP1-1, OSTC, RAP1B, SHISA8, SMAP2, SMOC1, SV2A, TMEM214, TRIM9, TUBA4A, URGCP
Column: 41540_2019_90_MOESM4_ESM.xlsx-BRCA_GeneSets-Unnamed_997
Caption: of the data, the clusters of co-expression (subsequently referred to as modules, Supplemental Table **2**)  Supplemental Table 2

Genes (13): KISS1, KRTAP1-3, LRRC8E, OTUD4, RAP1GDS1, SIGLEC1, SMOX, SNX10, SYDE1, TMEM237, TRIM59, TUBB2B, UROS
Column: 41540_2019_90_MOESM4_ESM.xlsx-BRCA_GeneSets-Unnamed_998
Caption: of the data, the clusters of co-expression (subsequently referred to as modules, Supplemental Table **2**)  Supplemental Table 2

Genes (11): KLF1, LRRC23, OXCT1, RAP2C, SIGLEC7, SMYD1, SNX20, SYN3, TRIO, TUBB6, USB1
Column: 41540_2019_90_MOESM4_ESM.xlsx-BRCA_GeneSets-Unnamed_999
Caption: of the data, the clusters of co-expression (subsequently referred to as modules, Supplemental Table **2**)  Supplemental Table 2

Genes (11): KLF7, KRTAP3-3, LRRC27, OXNAD1, SIGLEC8, SNORC, SOAT1, SYNDIG1, TMPO, UBASH3B, USE1
Column: 41540_2019_90_MOESM4_ESM.xlsx-BRCA_GeneSets-Unnamed_1000
Caption: of the data, the clusters of co-expression (subsequently referred to as modules, Supplemental Table **2**)  Supplemental Table 2

Genes (12): IGSF9B, KLF15, LRRC31, OXSM, RAPGEF6, SIGLEC9, SNTB1, SOCS1, SYNE1, TRO, UBE2E2, USF2
Column: 41540_2019_90_MOESM4_ESM.xlsx-BRCA_GeneSets-Unnamed_1001
Caption: of the data, the clusters of co-expression (subsequently referred to as modules, Supplemental Table **2**)  Supplemental Table 2

Genes (10): KRTAP5-9, P4HA1, SIGLEC10, SOCS3, SOD3, SYNPO, TMPRSS4, TRPC1, UBE2E3, USP42
Column: 41540_2019_90_MOESM4_ESM.xlsx-BRCA_GeneSets-Unnamed_1002
Caption: of the data, the clusters of co-expression (subsequently referred to as modules, Supplemental Table **2**)  Supplemental Table 2

Genes (9): KLHDC8A, KRTAP9-9, LRRC46, PAICS, SOST, SYT15, TNNT2, UCHL1, UXT
Column: 41540_2019_90_MOESM4_ESM.xlsx-BRCA_GeneSets-Unnamed_1003
Caption: of the data, the clusters of co-expression (subsequently referred to as modules, Supplemental Table **2**)  Supplemental Table 2

Genes (11): KLHL1, KRTAP17-1, LRRC49, PAIP2, RARS1, SIRPG, SORBS2, TAGLN, TOMM5, TSHZ3, VARS1
Column: 41540_2019_90_MOESM4_ESM.xlsx-BRCA_GeneSets-Unnamed_1004
Caption: of the data, the clusters of co-expression (subsequently referred to as modules, Supplemental Table **2**)  Supplemental Table 2

Genes (13): KLHL4, KYAT1, LRRC56, MISP, PAK1IP1, RASA1, SIT1, SOS1, SPI1, TBC1D2, TOMM34, TSPAN2, UGT8
Column: 41540_2019_90_MOESM4_ESM.xlsx-BRCA_GeneSets-Unnamed_1005
Caption: of the data, the clusters of co-expression (subsequently referred to as modules, Supplemental Table **2**)  Supplemental Table 2

Genes (14): KLHL25, LALBA, LRRC73, MISP3, PAK2, RBAK, SLA, SOSTDC1, SPIB, TBC1D2B, TOMM40, TSPAN4, ULBP2, VASN
Column: 41540_2019_90_MOESM4_ESM.xlsx-BRCA_GeneSets-Unnamed_1006
Caption: of the data, the clusters of co-expression (subsequently referred to as modules, Supplemental Table **2**)  Supplemental Table 2

Genes (13): KLHL34, LAMB4, LRRC75B, MKNK2, PANK3, SLA2, SOX4, SPNS3, TBX5, TONSL, TSPAN11, UMODL1, VAV2
Column: 41540_2019_90_MOESM4_ESM.xlsx-BRCA_GeneSets-Unnamed_1007
Caption: of the data, the clusters of co-expression (subsequently referred to as modules, Supplemental Table **2**)  Supplemental Table 2

Genes (13): KLK1, LATS1, LRRIQ1, MKX, PAPOLG, RBM20, SLAMF1, SOX8, SPOCK2, TOP2A, TSPAN18, UNC80, VAX2
Column: 41540_2019_90_MOESM4_ESM.xlsx-BRCA_GeneSets-Unnamed_1008
Caption: of the data, the clusters of co-expression (subsequently referred to as modules, Supplemental Table **2**)  Supplemental Table 2

Genes (14): KLK3, LCE2B, LRSAM1, MLPH, PAPSS1, RBM22, SLAMF6, SOX9, SPP1, TBX15, TPH1, TTC28, UPP1, VPS37B
Column: 41540_2019_90_MOESM4_ESM.xlsx-BRCA_GeneSets-Unnamed_1009
Caption: of the data, the clusters of co-expression (subsequently referred to as modules, Supplemental Table **2**)  Supplemental Table 2

Genes (11): KLK13, LCN1, LRTOMT, MMEL1, PAQR3, SLAMF8, SRGN, TBX18, TPI1, TWIST1, VPS52
Column: 41540_2019_90_MOESM4_ESM.xlsx-BRCA_GeneSets-Unnamed_1010
Caption: of the data, the clusters of co-expression (subsequently referred to as modules, Supplemental Table **2**)  Supplemental Table 2

Genes (13): KLK14, LCT, LURAP1L, MNS1, RBM45, SLAMF9, SOX10, ST3GAL5, TCF4, TPX2, TWIST2, VANGL2, VRK3
Column: 41540_2019_90_MOESM4_ESM.xlsx-BRCA_GeneSets-Unnamed_1011
Caption: of the data, the clusters of co-expression (subsequently referred to as modules, Supplemental Table **2**)  Supplemental Table 2

Genes (14): KMT5C, LDB1, LYG1, MORF4L2, PARP11, RBMX2, SLC1A3, SOX11, ST6GAL1, TCN1, TRAF6, TWSG1, VASH2, VWA1
Column: 41540_2019_90_MOESM4_ESM.xlsx-BRCA_GeneSets-Unnamed_1012
Caption: of the data, the clusters of co-expression (subsequently referred to as modules, Supplemental Table **2**)  Supplemental Table 2

Genes (13): KNG1, LDHAL6B, LYPD3, MORN4, PARP16, SLC2A5, SP6, ST8SIA4, TDRD9, TRAIP, UAP1L1, VEPH1, VWA5B2
Column: 41540_2019_90_MOESM4_ESM.xlsx-BRCA_GeneSets-Unnamed_1013
Caption: of the data, the clusters of co-expression (subsequently referred to as modules, Supplemental Table **2**)  Supplemental Table 2

Genes (14): KREMEN1, LECT2, LYPD6, MPP7, PAWR, RCHY1, SLC2A6, SPAAR, STAB1, TEAD1, TRAPPC3, UBE2QL1, VGLL1, WASF2
Column: 41540_2019_90_MOESM4_ESM.xlsx-BRCA_GeneSets-Unnamed_1014
Caption: of the data, the clusters of co-expression (subsequently referred to as modules, Supplemental Table **2**)  Supplemental Table 2

Genes (14): KRT1, LEFTY1, LYPD6B, MREG, PAXBP1, RCN2, SLC6A19, SPHKAP, STAC3, TEAD3, TRIM16, UNC5B, VIT, WBP2
Column: 41540_2019_90_MOESM4_ESM.xlsx-BRCA_GeneSets-Unnamed_1015
Caption: of the data, the clusters of co-expression (subsequently referred to as modules, Supplemental Table **2**)  Supplemental Table 2

Genes (11): KRT2, LENEP, LYRM9, MRFAP1, PBDC1, SLC7A7, SPINK6, TENM3, TRIM24, VLDLR, WDR13
Column: 41540_2019_90_MOESM4_ESM.xlsx-BRCA_GeneSets-Unnamed_1016
Caption: of the data, the clusters of co-expression (subsequently referred to as modules, Supplemental Table **2**)  Supplemental Table 2

Genes (14): KRT3, LGALS4, LZTFL1, MRFAP1L1, PCBP1, RECQL, SLC8A1, SRPK3, STAMBPL1, TENM4, TRIP13, UNC5C, VSNL1, WDR18
Column: 41540_2019_90_MOESM4_ESM.xlsx-BRCA_GeneSets-Unnamed_1017
Caption: of the data, the clusters of co-expression (subsequently referred to as modules, Supplemental Table **2**)  Supplemental Table 2

Genes (13): KRT4, LGALS13, LZTS2, PCCB, REEP3, SLC8B1, SRSF12, STAP1, TEX29, TRMT6, USP11, VSTM2L, WDR46
Column: 41540_2019_90_MOESM4_ESM.xlsx-BRCA_GeneSets-Unnamed_1018
Caption: of the data, the clusters of co-expression (subsequently referred to as modules, Supplemental Table **2**)  Supplemental Table 2

Genes (14): CFAP91, KRT9, LGI1, MRPS30, PCGF6, REEP5, SLC9A9, ST3GAL6, STARD4, TGFB1I1, TRMT61B, UST, VTCN1, WDR74
Column: 41540_2019_90_MOESM4_ESM.xlsx-BRCA_GeneSets-Unnamed_1019
Caption: of the data, the clusters of co-expression (subsequently referred to as modules, Supplemental Table **2**)  Supplemental Table 2

Genes (13): KRT12, LHB, MACROD2, MS4A7, PCNP, RFC1, SLC15A3, ST8SIA1, STAT1, TROAP, VAT1L, VWCE, WDR83
Column: 41540_2019_90_MOESM4_ESM.xlsx-BRCA_GeneSets-Unnamed_1020
Caption: of the data, the clusters of co-expression (subsequently referred to as modules, Supplemental Table **2**)  Supplemental Table 2

Genes (13): KRT24, LHCGR, MADD, MS4A8, PCYOX1, RFESD, SLC15A4, STAT4, TGFBI, TSPYL5, VCAN, VWDE, WDR83OS
Column: 41540_2019_90_MOESM4_ESM.xlsx-BRCA_GeneSets-Unnamed_1021
Caption: of the data, the clusters of co-expression (subsequently referred to as modules, Supplemental Table **2**)  Supplemental Table 2

Genes (14): KRT25, LHFPL4, MAEA, MS4A14, PCYT1A, RFK, SLC17A9, STAC, STK4, TGFBR1, TTC4, VCL, WASF1, WDR91
Column: 41540_2019_90_MOESM4_ESM.xlsx-BRCA_GeneSets-Unnamed_1022
Caption: of the data, the clusters of co-expression (subsequently referred to as modules, Supplemental Table **2**)  Supplemental Table 2

Genes (14): KRT31, LHX1, MAG, MS4A15, PDCD6IP, RFX7, SLC31A2, STAC2, STK10, TGFBRAP1, TTC27, VDR, WASF3, WDTC1
Column: 41540_2019_90_MOESM4_ESM.xlsx-BRCA_GeneSets-Unnamed_1023
Caption: of the data, the clusters of co-expression (subsequently referred to as modules, Supplemental Table **2**)  Supplemental Table 2

Genes (13): KRT32, LHX3, MAGED2, MSMB, PDCD10, RGPD5, SLC37A2, STEAP1B, STK17A, THBS1, VEGFC, WDFY2, WFDC3
Column: 41540_2019_90_MOESM4_ESM.xlsx-BRCA_GeneSets-Unnamed_1024
Caption: of the data, the clusters of co-expression (subsequently referred to as modules, Supplemental Table **2**)  Supplemental Table 2

Genes (13): KRT33B, LHX5, MAGEE1, MSX2, PDCL, SLC39A8, STEAP3, STK17B, THBS2, TTC32, VENTX, WIF1, WIPI2
Column: 41540_2019_90_MOESM4_ESM.xlsx-BRCA_GeneSets-Unnamed_1025
Caption: of the data, the clusters of co-expression (subsequently referred to as modules, Supplemental Table **2**)  Supplemental Table 2

Genes (13): KRT34, MAGI2, MTA3, PDCL3, RHOBTB3, SLC46A2, STK32A, STK40, THBS4, TTF2, VGLL3, WIPF3, WIZ
Column: 41540_2019_90_MOESM4_ESM.xlsx-BRCA_GeneSets-Unnamed_1026
Caption: of the data, the clusters of co-expression (subsequently referred to as modules, Supplemental Table **2**)  Supplemental Table 2

Genes (13): CCN6, KRT35, LIM2, MAGI3, MTCL1, PDE6D, RIC8B, SLC47A1, STK33, STX11, THY1, TTK, WRAP73
Column: 41540_2019_90_MOESM4_ESM.xlsx-BRCA_GeneSets-Unnamed_1027
Caption: of the data, the clusters of co-expression (subsequently referred to as modules, Supplemental Table **2**)  Supplemental Table 2

Genes (14): KRT36, LIN28A, MAGIX, MTERF2, PDE8A, RIF1, SLCO2B1, STK38, SUCNR1, TICAM2, TTL, VSTM4, WNK3, WRNIP1
Column: 41540_2019_90_MOESM4_ESM.xlsx-BRCA_GeneSets-Unnamed_1028
Caption: of the data, the clusters of co-expression (subsequently referred to as modules, Supplemental Table **2**)  Supplemental Table 2

Genes (10): KRT38, MAK, MTHFR, PDHX, RILPL2, SLCO4A1, TTLL6, WDR86, XAB2, XAGE3
Column: 41540_2019_90_MOESM4_ESM.xlsx-BRCA_GeneSets-Unnamed_1029
Caption: of the data, the clusters of co-expression (subsequently referred to as modules, Supplemental Table **2**)  Supplemental Table 2

Genes (13): KRT75, MALRD1, MUC1, PDIA3, RIOK2, SLCO5A1, STOX2, SUSD1, TIMP3, TUBA1A, WFDC1, XPNPEP1, XPO5
Column: 41540_2019_90_MOESM4_ESM.xlsx-BRCA_GeneSets-Unnamed_1030
Caption: of the data, the clusters of co-expression (subsequently referred to as modules, Supplemental Table **2**)  Supplemental Table 2

Genes (13): CCN4, KRT76, MAMDC4, MUC5B, PDIK1L, RIOX2, SLFN5, STX19, SYK, TK2, TUBA1B, XRCC1, YBX1
Column: 41540_2019_90_MOESM4_ESM.xlsx-BRCA_GeneSets-Unnamed_1031
Caption: of the data, the clusters of co-expression (subsequently referred to as modules, Supplemental Table **2**)  Supplemental Table 2

Genes (13): CCN5, KRT77, MAML1, MUC19, PDS5A, RIPK1, SLFN11, SUSD2, SYT11, TLL1, TUBA1C, XXYLT1, YBX3
Column: 41540_2019_90_MOESM4_ESM.xlsx-BRCA_GeneSets-Unnamed_1032
Caption: of the data, the clusters of co-expression (subsequently referred to as modules, Supplemental Table **2**)  Supplemental Table 2

Genes (12): ANKRD40CL, KRT84, MAN2B2, PDZD8, PWWP3B, RMDN3, SLFN12, SVIL, SYTL3, TLL2, WLS, ZC3H12C
Column: 41540_2019_90_MOESM4_ESM.xlsx-BRCA_GeneSets-Unnamed_1033
Caption: of the data, the clusters of co-expression (subsequently referred to as modules, Supplemental Table **2**)  Supplemental Table 2

Genes (11): KRT85, MANEAL, MYB, RNF11, SLFN13, SVOPL, TAGAP, TLN1, TUT4, WNT2, YIF1B
Column: 41540_2019_90_MOESM4_ESM.xlsx-BRCA_GeneSets-Unnamed_1034
Caption: of the data, the clusters of co-expression (subsequently referred to as modules, Supplemental Table **2**)  Supplemental Table 2

Genes (13): KRTAP1-1, MAP3K1, MYCBPAP, PEX13, RNF13, SMAP2, SYCE1, TAP1, TLN2, TUBB3, WNT5A, YIPF2, ZCCHC18
Column: 41540_2019_90_MOESM4_ESM.xlsx-BRCA_GeneSets-Unnamed_1035
Caption: of the data, the clusters of co-expression (subsequently referred to as modules, Supplemental Table **2**)  Supplemental Table 2

Genes (12): CEMIP2, KRTAP1-3, MAP6D1, MYL5, PFDN5, RNF14, SNAI1, SYCE1L, TAP2, WNT5B, YIPF3, ZFP57
Column: 41540_2019_90_MOESM4_ESM.xlsx-BRCA_GeneSets-Unnamed_1036
Caption: of the data, the clusters of co-expression (subsequently referred to as modules, Supplemental Table **2**)  Supplemental Table 2

Genes (12): MAPK8IP2, MYO6, PGAM1, RNF34, SNX10, SYCP2L, TAPBP, TMEM45A, TXLNG, WT1, YKT6, ZIC1
Column: 41540_2019_90_MOESM4_ESM.xlsx-BRCA_GeneSets-Unnamed_1037
Caption: of the data, the clusters of co-expression (subsequently referred to as modules, Supplemental Table **2**)  Supplemental Table 2

Genes (11): KRTAP3-3, MAPKBP1, MYOZ3, PGBD3, RNF111, SNX20, SYN2, TAPBPL, TMEM59L, TXN, YTHDF2
Column: 41540_2019_90_MOESM4_ESM.xlsx-BRCA_GeneSets-Unnamed_1038
Caption: of the data, the clusters of co-expression (subsequently referred to as modules, Supplemental Table **2**)  Supplemental Table 2

Genes (10): MAPT, MYRFL, PGGT1B, RNF141, SOAT1, SYNM, TMEM117, TXNDC12, WTIP, ZBTB3
Column: 41540_2019_90_MOESM4_ESM.xlsx-BRCA_GeneSets-Unnamed_1039
Caption: of the data, the clusters of co-expression (subsequently referred to as modules, Supplemental Table **2**)  Supplemental Table 2

Genes (11): KRTAP5-9, MYRIP, PGK1, RNFT1, SOCS1, SYT8, TBC1D10C, TMEM119, TXNL4A, WWC2, ZNF22
Column: 41540_2019_90_MOESM4_ESM.xlsx-BRCA_GeneSets-Unnamed_1040
Caption: of the data, the clusters of co-expression (subsequently referred to as modules, Supplemental Table **2**)  Supplemental Table 2

Genes (12): KRTAP9-9, MZF1, PGM2, RNLS, SOD3, TBC1D1, TBX21, TMEM130, TXNRD1, WWTR1, ZBTB17, ZNF185
Column: 41540_2019_90_MOESM4_ESM.xlsx-BRCA_GeneSets-Unnamed_1041
Caption: of the data, the clusters of co-expression (subsequently referred to as modules, Supplemental Table **2**)  Supplemental Table 2

Genes (11): KRTAP17-1, PGRMC1, RP2, SOST, TBC1D4, TBXAS1, TMEM158, TYMS, XG, ZBTB45, ZNF300
Column: 41540_2019_90_MOESM4_ESM.xlsx-BRCA_GeneSets-Unnamed_1042
Caption: of the data, the clusters of co-expression (subsequently referred to as modules, Supplemental Table **2**)  Supplemental Table 2

Genes (11): KYAT1, N4BP3, PGRMC2, RPAP3, SOX14, TBX19, TCF7, TMEM178A, XPNPEP2, ZBTB48, ZNF334
Column: 41540_2019_90_MOESM4_ESM.xlsx-BRCA_GeneSets-Unnamed_1043
Caption: of the data, the clusters of co-expression (subsequently referred to as modules, Supplemental Table **2**)  Supplemental Table 2

Genes (11): LALBA, MARVELD2, NAB2, PHAX, RPF1, TCIRG1, TMEM200A, TYW3, XYLT1, ZDHHC9, ZNF462
Column: 41540_2019_90_MOESM4_ESM.xlsx-BRCA_GeneSets-Unnamed_1044
Caption: of the data, the clusters of co-expression (subsequently referred to as modules, Supplemental Table **2**)  Supplemental Table 2

Genes (13): LAMB4, MAST4, NANS, PHF3, RPGRIP1, SPI1, TCEAL2, TCL1A, TMEM200B, UBA6, YPEL4, ZDHHC22, ZNF488
Column: 41540_2019_90_MOESM4_ESM.xlsx-BRCA_GeneSets-Unnamed_1045
Caption: of the data, the clusters of co-expression (subsequently referred to as modules, Supplemental Table **2**)  Supplemental Table 2

Genes (12): LATS1, LIPF, MBD6, NAT1, PHF14, SPIB, TCF3, TCN2, TMEM204, UBAP2, ZFAND2A, ZNF502
Column: 41540_2019_90_MOESM4_ESM.xlsx-BRCA_GeneSets-Unnamed_1046
Caption: of the data, the clusters of co-expression (subsequently referred to as modules, Supplemental Table **2**)  Supplemental Table 2

Genes (14): LCE2B, LMAN1L, MBOAT1, NAT2, PHKA1, RPL36AL, SPNS2, TCF7L1, TDO2, TNC, UBE2C, ZBTB20, ZFAND2B, ZNF521
Column: 41540_2019_90_MOESM4_ESM.xlsx-BRCA_GeneSets-Unnamed_1047
Caption: of the data, the clusters of co-expression (subsequently referred to as modules, Supplemental Table **2**)  Supplemental Table 2

Genes (13): LCN1, LMO3, MCC, NBDY, PHTF1, SPNS3, TCF7L2, TESPA1, TNFAIP6, UBE2M, ZBTB47, ZFAND3, ZNF618
Column: 41540_2019_90_MOESM4_ESM.xlsx-BRCA_GeneSets-Unnamed_1048
Caption: of the data, the clusters of co-expression (subsequently referred to as modules, Supplemental Table **2**)  Supplemental Table 2

Genes (12): LCT, MCCC2, NBPF4, PHTF2, RPS23, SPOCK2, TDRD6, TEX11, TNFRSF1A, UBE2NL, ZC4H2, ZNF660
Column: 41540_2019_90_MOESM4_ESM.xlsx-BRCA_GeneSets-Unnamed_1049
Caption: of the data, the clusters of co-expression (subsequently referred to as modules, Supplemental Table **2**)  Supplemental Table 2

Genes (13): LDB1, MCOLN3, NCEH1, PI4K2B, RPS26, SPP1, TENM2, TFEC, TNFRSF12A, UBE2S, ZCCHC24, ZFYVE9, ZNF662
Column: 41540_2019_90_MOESM4_ESM.xlsx-BRCA_GeneSets-Unnamed_1050
Caption: of the data, the clusters of co-expression (subsequently referred to as modules, Supplemental Table **2**)  Supplemental Table 2

Genes (13): LDHAL6B, MDH1B, NEBL, PIAS1, RSBN1, SRGN, TES, TGFB1, TNFRSF19, UBE2T, ZDHHC2, ZKSCAN3, ZNF711
Column: 41540_2019_90_MOESM4_ESM.xlsx-BRCA_GeneSets-Unnamed_1051
Caption: of the data, the clusters of co-expression (subsequently referred to as modules, Supplemental Table **2**)  Supplemental Table 2

Genes (12): LECT2, MDM2, PICALM, RSL24D1, ST3GAL2, TEX10, TGM2, TNFSF4, UBE3C, ZEB1, ZKSCAN4, ZNF750
Column: 41540_2019_90_MOESM4_ESM.xlsx-BRCA_GeneSets-Unnamed_1052
Caption: of the data, the clusters of co-expression (subsequently referred to as modules, Supplemental Table **2**)  Supplemental Table 2

Genes (11): LEFTY1, PIGA, RSRC2, ST3GAL5, TF, THEMIS, TNN, UBQLN1, ZFHX4, ZMIZ2, ZNF883
Column: 41540_2019_90_MOESM4_ESM.xlsx-BRCA_GeneSets-Unnamed_1053
Caption: of the data, the clusters of co-expression (subsequently referred to as modules, Supplemental Table **2**)  Supplemental Table 2

Genes (13): LENEP, MEAF6, NECTIN2, PIGF, RTCA, ST6GAL1, TFPI2, THEMIS2, TNNT3, UGGT1, ZFP36L2, ZNF71, ZP1
Column: 41540_2019_90_MOESM4_ESM.xlsx-BRCA_GeneSets-Unnamed_1054
Caption: of the data, the clusters of co-expression (subsequently referred to as modules, Supplemental Table **2**)  Supplemental Table 2

Genes (12): LGALS4, MED12L, NEDD4L, PIGK, RTF1, ST8SIA4, TGFA, TIFAB, TNS3, UHRF1, ZFP37, ZNF76
Column: 41540_2019_90_MOESM4_ESM.xlsx-BRCA_GeneSets-Unnamed_1055
Caption: of the data, the clusters of co-expression (subsequently referred to as modules, Supplemental Table **2**)  Supplemental Table 2

Genes (11): LGALS13, MED13L, NEK1, PIGP, RTN1, STAB1, TIGIT, TP53I3, UNG, ZFPM2, ZNF142
Column: 41540_2019_90_MOESM4_ESM.xlsx-BRCA_GeneSets-Unnamed_1056
Caption: of the data, the clusters of co-expression (subsequently referred to as modules, Supplemental Table **2**)  Supplemental Table 2

Paper: PMC6459838 (part 14 of 35)
